Paper: PMC12261575
Gene lists read by software from the paper's tables and supplementary files (Rummagene). Names were converted to human gene symbols, whatever the organism studied; row order is not kept.

Column: 12987_2025_683_MOESM1_ESM.pdf-3-ACKR4
Genes (24): CCL2, CCL20, CCL23, CCL7, CCR10, CCRL2, CMKLR1, CX3CL1, CXCL1, CXCL10, CXCL11, CXCL12, CXCL2, CXCL3, CXCL5, CXCL6, CXCL8, CXCR4, DUSP1, EDN1, FOXC1, HIF1A, ICAM1, LOX

Column: 12987_2025_683_MOESM1_ESM.pdf-15-symbol
Genes (18): BPGM, CCL2, CXCL1, DUSP4, FRMD6, GBP4, IFIT1, IL33R, INSYN2B, LAP3, LIPG, MAMDC2, NOL4L, RELN, SAMHD1, SRPX2, STC2, TMEM37

Column: 12987_2025_683_MOESM1_ESM.pdf-21-FLI1
Genes (10): CAV1, EMCN, ESAM, ETV2, FLI1, KDR, KRT19, LMO2, SOX7, TIE1

Column: 12987_2025_683_MOESM1_ESM.pdf-24-CMKLR1
Genes (37): CX3CL1, CXCL1, CXCL10, CXCL11, CXCL12, CXCL2, CXCL3, CXCL5, CXCL6, CXCL8, CXCR4, DOCK8, DUSP1, EDN1, ENTREP1, FOXC1, GPR35, GPR75, HIF1A, ICAM1, LOX, LRCH1, LYN, OXSR1, PTK2B, RBM15, RHOA, RNF113A, ROBO1, SH2B3, SLC12A2, SLIT2, SLIT3, STK39, WBP1L, WNK1, ZC3H12A

Column: 12987_2025_683_MOESM1_ESM.pdf-24-CMKLR1_1
Genes (36): CX3CL1, CXCL1, CXCL10, CXCL11, CXCL12, CXCL2, CXCL3, CXCL5, CXCL6, CXCL8, CXCR4, DOCK8, DUSP1, ENTREP1, FOXC1, GPR35, GPR75, HIF1A, ICAM1, LOX, LRCH1, LYN, OXSR1, PTK2B, RBM15, RHOA, RNF113A, ROBO1, SH2B3, SLC12A2, SLIT2, SLIT3, STK39, WBP1L, WNK1, ZC3H12A
